Paper: PMC11830612
Gene lists read by software from the paper's tables and supplementary files (Rummagene). Names were converted to human gene symbols, whatever the organism studied; row order is not kept.

Column: Table2.xlsx-common_core_genes-TFs-ID
Genes (22): ARID3A E2F1 ELF5 ESR1 FEV FOXC1 FOXF2 FOXL1 KLF5 MAX NFIC NKX2-5 NKX3-2 NR2F1 PDX1 POU2F2 PRRX2 SREBF1 TFAP2A TP63 USF1 USF2
